Paper: PMC12095958
Source: Rummagene, which extracts columns of genes from supplementary tables. Genes are given as human symbols even where the study used another organism, and not in the table's order.

Column: sj-xlsx-2-alr-10.1177_25424823251343812.xlsx-SuppTable3-Supplemental_Table_3_The_known_14_genes_of_breast_cancer_and_related_research
Genes (14): AKT1 TP53 KRAS BRCA2 ERBB2 CDH1 BRIP1 RAD50 CHEK2 NBN PTEN ATM PALB2 BRCA1

Column: sj-xlsx-2-alr-10.1177_25424823251343812.xlsx-SuppTable4-Supplemental_Table_4_The_known_14_genes_of_gastric_cancer_and_related_research
Genes (14): SMAD4 CDK4 KIT TP53 KRAS PDGFRA MLH1 ERBB2 CTNNB1 PIK3CA ATM APC SDHC CDH1

Column: sj-xlsx-2-alr-10.1177_25424823251343812.xlsx-SuppTable5-Supplemental_Table_5_Target_list_search_of_BC_and_GC_related_genes_in_GRESA_model
Genes (23): KIT NBN PDGFRA ATM TP53 PALB2 CTNNB1 BRIP1 ERBB2 PIK3CA SDHC APC KRAS CDH1 CDK4 BRCA2 PTEN RAD50 AKT1 CHEK2 MLH1 SMAD4 BRCA1

Column: sj-xlsx-2-alr-10.1177_25424823251343812.xlsx-SuppTable10-Unnamed_1
Genes (79): HSPA9 PLK1 MAPK1 CAPZB MSH2 PALB2 TUBB3 PSMD2 MDC1 TP53 TRIM28 NCOA3 AKT1 UBC RPL5 RPA2 OLA1 PRMT5 USP7 PPP1CA PML RPA1 CSNK1D DHX9 CDH1 RPL14 E2F1 MYC YWHAZ HNRNPK HSPA8 HSP90AA1 RPL7 WWOX DDB1 RPL31 HDAC1 NUCLEOLIN CDK8 CHEK1 SFN AURKB ANXA1 SF3B2 HSP90AB1 MYH9 TUBB4B EP300 SYNCRIP KRAS EEF2 KPNA2 RPS9 PTEN CHEK2 LMNA TUBB PRKDC TP53BP1 RPS25 RAD51 EIF3E MRE11 RPL15 HSPA5 RPS2 H2AX ATM HSPD1 RAD50 BRCA2 RPL12 NBN BRCA1 RPL23A CSNK2A1 ATR YWHAE RPL6

Column: sj-xlsx-2-alr-10.1177_25424823251343812.xlsx-SuppTable11-Unnamed_1
Genes (101): PARD3 EPHA3 EEF2 SRC HSPA9 HRAS TFRC HNRNPK EPHA2 LATS2 WWOX MLH1 MCL1 EIF3E MRE11 AKT1 RPL23A CRK CAPZB PHB1 NUMB TRIM28 CSNK1A1 RPL15 HSPA1A CREBBP NUP155 SMAD4 ACTB LIMA1 PPFIBP1 THRAP3 OLA1 PABPC1 CBL ARNT HDAC1 PDGFRA IRS4 TP53 APC SFN CSNK1D PPP1CA HSP90AA1 EIF2S3 STK11 CDKN2C HSPA8 SQSTM1 RPS2 PIK3CA PAK4 SMAD7 ANXA2 EMD ELAVL1 MYH9 HSP90AB1 RPL6 CDK8 LYN EEF1A1 YWHAZ PPP1R13B GRB2 RPL5 DDX3X IQGAP1 MYC BTRC ERBB2 ANXA1 DHX9 NF2 CDH1 MET TRAF6 TRIM25 AP2B1 GNB2 GAPDH SRPK1 YWHAE UBC PSMD2 CDK4 PRMT5 BAIAP2L1 ATM HSPA5 SPSB1 WDR77 CDC42 CFTR KRAS IGF1R ARAF PSMC3 HNF4A HSPD1

Column: sj-xlsx-2-alr-10.1177_25424823251343812.xlsx-SuppTable12-Supplemental_Table_12_The_known_12_genes_of_Alzheimer_s_disease_and_related_research
Genes (12): MAPT PRNP TNF APP IL6 NOS3 PSEN2 NPC1 PRKN APOE PLAU PSEN1

Column: sj-xlsx-2-alr-10.1177_25424823251343812.xlsx-SuppTable13-Unnamed_1
Genes (164): CALM2 TNFRSF1A EGFR JUN F9 EGF F5 SLC25A31 ITPR2 CRK MTOR CALML5 CSNK2A1 NDUFC1 PRKACB SP1 CREB3L1 WNT3 RHOA CASP9 APOE PIK3CA TNF CALM1 PPP3CC C2 CDC42 WNT16 PSMD12 PPP3R2 RAC2 GRB2 NDUFA8 WNT7A NFATC3 WNT5A RAC1 MAPK3 CREB3L2 NFATC2 STIM1 CALML4 AR ADRM1 CAMK2D TRADD CSNK2A3 PIK3R1 PSMC4 WNT6 PPP3CA NDUFB4 NDUFB3 CAMK2B NDUFB10 PSMC3 FZD3 NDUFA2 MAPK1 WNT2B WNT9A PSMB2 VDAC1 WNT9B AKT2 AKT3 PSMD6 NFATC1 WNT3A APBB1 IKBKB PSMB6 PIK3R3 COXFA4 RELA CREB3L3 NFKB1 NAE1 PIK3CB PROCR WNT11 SLC25A6 PPID ITPR1 PSMA4 NDUFB1 WNT5B PSMA6 CAMK2A WNT4 PSMD3 ITPR3 WNT8B PSMB1 VDAC3 NDUFB8 DKK4 NDUFA6 F2 SOS1 PSMC1 NDUFS4 SLC25A4 NDUFV1 TRAF2 WNT7B SLC25A5 WNT10B LRP1 CYCS PSMA1 CALM3 PRKACG NDUFA11 PSMA3 NDUFA12 NDUFA5 CALML6 PIK3R2 CAMK2G SOS2 PSMA8 CREB1 WNT10A TG CDKN1A C3 PRKACA PSMB5 NDUFV3 IKBKG NFATC4 AKT1 CALML3 PPP3R1 WNT2 RYR2 VDAC2 PIK3CD F3 PSMD4 PPP3CB NDUFAB1 CSNK2B THBD NDUFB5 DKK1 PSMB7 PSMC5 NDUFC2-KCTD14 NDUFA13 PSMA7 PLAU TP53 PLAUR APP RAC3 CHUK CRKL CREB3L4 PTK2 ORAI1 TF ATF4
